Paper: PMC8787266
Source: Rummagene, which extracts columns of genes from supplementary tables. Genes are given as human symbols even where the study used another organism, and not in the table's order.

Column: fphys-12-753291.nxml--Unnamed_1
Caption: identified as significantly different (p-value < 0.05) between the time points during DI experiment (**Table 1**)  DBS proteins with significantly different (p-value < 0.05) relative concentrations**between the three time points during 3 days dry immersion (DI) and background (2 days before DI)ALBAPOA4AGTHPXBPGMIGHA1PSMA2TKTPGM2IPO9LUMNAP1L4TSNPFN1NIF3L1CSE1LCBR1RAP1BMYL4CMBLUBA3SERPINA7ZYXAQP1
Genes (23): AGT, ALB, APOA4, AQP1, BPGM, CBR1, CMBL, CSE1L, HPX, IPO9, LUM, MYL4, NAP1L4, NIF3L1, PFN1, PGM2, PSMA2, RAP1B, SERPINA7, TKT, TSN, UBA3, ZYX
